Paper: PMC9674263
Gene lists read by software from the paper's tables and supplementary files (Rummagene). Names were converted to human gene symbols, whatever the organism studied; row order is not kept.

Column: pnas.2207201119.sd02.xlsx-Sheet1-Unnamed_1
Genes (124): AARS2 ACTL8 ACVR1 ALDH1A2 APLP2 ARHGAP39 ASIP ATG7 ATP9A BBC3 BICDL2 BORCS5 BPNT2 BRIP1 C11orf58 CCDC18 CCNE1 CDKAL1 CDS2 CENPE CHODL CHRNA3 COL22A1 CRP CT45A3 CUL4A CXorf49 DAG1 DCLRE1C DDC DDX11 DNM3 DNMT3A E2F3 EN1 EXT1 FAN1 FANCI FBXL13 FLAD1 GABRQ GAS2L3 GAS6 GDF10 GGT5 GINS1 GLYATL1 GNAI1 GSDMC H2BC15 HCRTR2 HDDC2 HIGD1C IGSF23 IL34 IQGAP3 KIF14 KIRREL3 KNOP1 LIN9 LOC100533997 LRCH2 LRP8 MAPK15 MARCO MBD5 MBNL2 MEGF6 METTL27 MGST1 MKI67 MMP9 MOGS MORN3 MROH1 MUC16 MYO3B NANS NEURL1 NFE2L3 NLRP7 NT5DC4 OLAH OR2B6 ORC1 OSBPL10 PASK PHIP PPIAL4C PRSS3 PTH2R PXDNL RASGRF1 RECQL4 RGL2 RUNX1 SEMA4A SKP2 SLC16A8 SLC6A9 SMC1B SMYD3 SNX8 ST8SIA1 SUGP1 SULT1B1 SYNE4 TBC1D17 TENM1 TET3 TFEC TONSL TPST1 TRIM65 TUFT1 UMODL1 WNT6 ZBTB35 ZC3H6 ZFP42 ZNF107 ZNF514 ZNF682 ZPLD1

Column: pnas.2207201119.sd01.xlsx-Sheet1-Unnamed_1
Genes (129): AARS2 ACTL8 ACVR1 ALDH1A2 APLP2 ARHGAP39 ASIP ATG7 ATP9A BBC3 BEND7 BICDL2 BORCS5 BPNT2 BRIP1 C11orf58 CCDC18 CCNE1 CDKAL1 CDS2 CENPE CHODL CHRNA3 COL22A1 CRP CT45A3 CUL4A CXorf49 CXorf49B DAG1 DCLRE1C DDC DDX11 DNM3 DNMT3A E2F3 EN1 EXT1 FAN1 FANCI FBXL13 FLAD1 GABRA3 GABRQ GAS2L3 GAS6 GDF10 GGT5 GINS1 GLYATL1 GNAI1 GSDMC H2BC15 HCRTR2 HDDC2 HIGD1C IGSF23 IL34 IQGAP3 KIF14 KIRREL3 KNOP1 LIN9 LOC100533997 LRCH2 LRP8 MAPK15 MARCO MBD5 MBNL2 MEGF6 METTL27 MGST1 MKI67 MMP9 MOGS MORN3 MROH1 MUC16 MYO3B NANS NEURL1 NFE2L3 NLRP7 NT5DC4 OLAH OR2B6 ORC1 OSBPL10 OXGR1 PASK PHIP PPIAL4C PRSS3 PTH2R PXDNL RASGRF1 RBPJ RECQL4 RGL2 RUNX1 SEMA4A SKP2 SLC16A8 SLC6A9 SMC1B SMYD3 SNX8 ST8SIA1 SUGP1 SULT1B1 SYNE4 TBC1D17 TENM1 TET3 TFEC TONSL TPST1 TRIM65 TUFT1 UMODL1 WNT6 ZBTB35 ZC3H6 ZFP42 ZNF107 ZNF514 ZNF682 ZPLD1
